Paper: PMC12563553
Source: Rummagene, which extracts columns of genes from supplementary tables. Genes are given as human symbols even where the study used another organism, and not in the table's order.

Column: elife-103592-supp1.xlsx-Supplementary_File_1h-Unnamed_4
Genes (191): MALSU1 TENM4 QTMAN BMPR2 TFEB ASS1 POU2F3 PCDH18 MAGI1 SLC35F1 GATAD2A LRRK1 GRHL2 SEMA4B ARSI DPYSL3 ACACA P3H3 CUEDC1 AMOTL2 ZBTB40 ETV4 PDE4D ITGA9 WNT2B SPHK1 PBX1 SETD5 PARVA IGDCC4 R3HDM2 SKP1 KRT78 MAP3K12 SLC25A12 MYO5B VWF PSD3 AMOTL1 FANCL VANGL2 TRAM2 CARD10 CAPZB NFIA SYNE3 SMAD3 ETS1 APBB2 ASPSCR1 TGFBI SMAD6 RXRA RBM20 CCND1 MSI2 KIAA1217 SMAD7 DUSP6 ZNF521 SLC25A25 COG1 SIX2 PRKAR1B PCDH1 EYA4 CNTN2 ZBTB7C FAM20B CDC42EP4 SMAD1 SYNE2 MDFI TFAP2B NGFR RBMS3 PLAGL1 IRF2BPL JARID2 BICC1 BMP5 LLGL2 HID1 ATP2B4 ANKRD23 COL13A1 ARAP1 AXIN2 LPIN2 OTULINL ABCA4 USP2 MRM3 KIRREL1 VANGL1 TNS3 CTC1 ZNF703 RGMA CMKLR1 CBFA2T3 ITGA11 TAF4B BCAS3 PKDCC CLIC5 TSPAN14 CEBPA COL3A1 GALNT2 GALK2 RHOBTB1 ROR2 RERG MAML2 PIK3C2B MECOM TSHZ1 GPRC5C MVB12B TNRC6A SSH1 IRF6 GLI3 EXT2 PRRX1 RAPGEF4 PTBP1 EPB41L4B ITM2B PTH1R PRDM11 MAB21L2 EPHA3 TCIM CSRP1 FOS SH3BP4 PTPN14 OAZ2 SOX5 SCN8A BOC ATP1A2 CACNA1A KDM6B TCF7L2 CYTH1 ETV3 TFAP4 SUSD4 ZNF827 PKNOX2 CORO2B ACSF3 TNIK HMCN2 FCER1G EGR3 TGFBR3 ACVR1 SORL1 NOCT PTN ZFHX4 TRIM32 TCF4 NFIB TBC1D1 NOL4L SOX13 ACTN4 NOTCH2 OPCML MRPS18A MRC2 FANCC MRPS30 KIF5C REM1 TNS1 TOX2 FGFR2 TNNT2 FYN MAML3 SETBP1 ZNF423 SLC10A6 WNT5A MED13L

Column: elife-103592-supp1.xlsx-Supplementary_File_1j-Unnamed_5
Genes (114): ZSWIM6 ACACB ABRA CFD PHKG1 TENM2 NPFF RNF222 INKA2 STYK1 IDS SLC45A4 CLEC3B EHHADH ACP3 KCNS3 ABL2 ATP1A2 LIMS2 NGEF CPVL KLHL29 RASSF9 TMEM81 IGSF11 PLAU SACK1C RHCG PDE1C SLC41A3 HOXA1 UNC5A ATOH1 KY DIRAS1 KCTD21 CNGA4 CLMN GPR157 PSD4 JDP2 SLC15A1 RASAL1 CCM2L BNC1 WNT2B CDK18 NBEAL2 ELF5 LAYN TATDN2 VWCE FAM3D SLC67A1 STC2 KANK4 CARD10 NRG2 PLEKHG6 TMPRSS6 MAGI3 GPLD1 CORO6 F10 PDK4 NPHP4 SPTB ZCCHC2 B4GALNT3 RASSF5 EDN1 KCNJ11 GUCA1A ITPR3 PHLPP1 OVOL2 SDCBP2 GPR161 EEF1A2 ARHGAP40 ADAT2 GJB5 IRAK2 MARK1 RTN4RL2 FA2H TRIB3 ETNK2 SYNJ2 CHST7 PPARD KCNK3 SYNGAP1 SYTL4 CNTNAP1 FAT2 ALDH3A1 ITGB6 PCSK9 BARD1 ALDH1L1 TFAP2E PCDH12 ATP13A4 LMTK2 PRKAA2 SLC16A12 OTOP3 VTCN1 MTX3 OXSM CNGA2 LGI1 SLC26A9
